Paper: PMC8372896
Source: Rummagene, which extracts columns of genes from supplementary tables. Genes are given as human symbols even where the study used another organism, and not in the table's order.

Column: pone.0256141.s003.xlsx-Table_S2-Unnamed_4
Caption: **S2 Table**  Involvement of putative modulators of target genes in COVID-19 related gene sets obtained from Enrichr.(XLSX)  Click here for additional data file
Genes (5): PPARA POU5F1 RUNX1 SOX17 PPARG
